Paper: PMC8898497
Source: Rummagene, which extracts columns of genes from supplementary tables. Genes are given as human symbols even where the study used another organism, and not in the table's order.

Column: 13041_2022_906_MOESM3_ESM.xlsx-Table_S6-Unnamed_1
Caption: Shown in Fig. **3**  Additional file 3: Supplementary Tables S1 to S6
Genes (31): NDUFS3, COA6, NDUFB8, UQCRC2, ACO2, SYP, NDUFS8, NDUFB11, MAP1LC3B, NDUFA9, PICALM, DLG4, HK1, COX4I2, OGA, GLS, UQCRFS1, SNCA, SDHA, NDUFAF2, CS, SOD2, SQSTM1, COX5A, NDUFV1, LAMP1, VDAC1, TPPP, UQCRC1, LDHA, OGT
